Paper: PMC11111483
Gene lists read by software from the paper's tables and supplementary files (Rummagene). Names were converted to human gene symbols, whatever the organism studied; row order is not kept.

Column: 520_2024_8525_MOESM1_ESM.docx-0-Cor_P
Genes (7): CXCL9 CTLA4 IL18 CCL2 CD274 HGF IL6
